Paper: PMC5404111
Gene lists read by software from the paper's tables and supplementary files (Rummagene). Names were converted to human gene symbols, whatever the organism studied; row order is not kept.

Column: main.nxml--Yeast_human_homolog
Caption: newly identified IMS proteins (37 in human and 20 in yeast) is compiled in **Table 1**  Summary of the newly identified protein members of the intermembrane space proteome. Assignment of gene names and accession numbers was achieved by following annotations from UniProt/SGD. Cell compartment annotation as summarized in the table is based on evidence found in specific literature. The “Yeast/Human homolog” column refers to the homologous yeast proteins in the case of the human proteome and the homologous human proteins in the case of the yeast proteome. The “Mitochondrial/IMS localisation verified” column refers to the proteins that have been verified experimentally (western blotting or fluorescence microscopy) to have a mitochondrial localisation for the human proteome or an IMS specific localisation for the yeast proteome. (* Laminin contains a very large number of both typical (eg. CX9C) and non-typical (eg. CX5C) cysteine motifs)–CMC2COA6COX16COX20KGD2FPR2MIX17PDI1TSA1COX11COX6B2PPIFPGAM2PNPOACAA1PDP1TXN
Genes (15): ACAA1, CMC2, COA6, COX11, COX16, COX20, COX6B2, DLST, FPR2, PADI1, PDP1, PGAM2, PNPO, PPIF, TXN
